Gene lists read by software from the paper's tables and supplementary files (Rummagene). Names were converted to human gene symbols, whatever the organism studied; row order is not kept.

Genes (18): FAU PSMD1 RPS13 RPS15 RPS16 RPS17 RPS18 RPS19 RPS20 RPS21 RPS23 RPS24 RPS25 RPS26 RPS27 RPS28 RPS29 RPS5
Column: 13020_2022_Article_592.nxml--Batch_no
Caption: results of 30 batches of Leonuri Herba from different origins are shown in Table **5**  The Contents (μg/g) of the eight marker compounds in 30 samples of Leonuri HerbaS1S2S3S4S5S6S7S8S9S10S11S12S13S14S15S16S17S18S19S20S21S22S23S24S25S26S27S28S29S30

Genes (17): BBS9 C12orf57 C2 C3 C4A C5 C6 C7 C9 CD82 CKLF NUCLEOLIN PLAC8 POLR3G POLR3H SUPT20H TBL1XR1
Column: 13020_2022_Article_592.nxml--Peak_No

Paper: PMC9003958
